Paper: PMC7118202
Gene lists read by software from the paper's tables and supplementary files (Rummagene). Names were converted to human gene symbols, whatever the organism studied; row order is not kept.

Column: fgene-11-00183.nxml--hgnc_symbol
Caption: lies about 53 kb upstream of SKOR2 and over 317 kb downstream of SMAD2 (**Table 2**)  Candidate genes for birth weight located around the causal variantsVAV3NTNG1SLC25A24PRMT6STXBP3SKOR2SMAD2
Genes (7): NTNG1, SMAD2, SKOR2, PRMT6, VAV3, SLC25A24, STXBP3
